Paper: PMC11406183 (part 2 of 3)
Source: Rummagene, which extracts columns of genes from supplementary tables. Genes are given as human symbols even where the study used another organism, and not in the table's order.

Column: BLOOD_BLD-2023-023237-mmc3.xlsx-EEs-name
Genes (212): ADNP, AICDA, ALKBH1, ALKBH3, APOBEC1, ASH1L, ATRX, ATXN7, BPTF, BRD4, BRD8, BRPF1, BTAF1, CARM1, CBX5, CBX7, CHD1, CHD2, CHD3, CHD4, CHD5, CHD6, CHD7, CHD8, CHD9, CLOCK, CREBBP, CTCF, DHX30, DNMT1, DNMT3A, DNMT3B, DNMT3L, DOT1L, DUSP1, EED, EHMT1, EHMT2, EP300, EP400, ERCC6, EYA1, EYA2, EYA3, EYA4, EZH1, EZH2, FTO, GABRG1, GATAD2A, GATAD2B, GLYATL1, GTF3C1, HCFC1, HCFC2, HDAC1, HDAC10, HDAC11, HDAC2, HDAC3, HDAC4, HDAC5, HDAC6, HDAC7, HDAC8, HDAC9, HELLS, IDH1, IDH2, INO80, JMJD1C, JMJD6, KAT2A, KAT2B, KAT5, KAT6A, KAT6B, KAT7, KAT8, KDM1A, KDM1B, KDM2A, KDM2B, KDM3A, KDM3B, KDM4A, KDM4B, KDM4C, KDM4D, KDM5A, KDM5B, KDM5C, KDM5D, KDM6A, KDM6B, KMT2A, KMT2B, KMT2C, KMT2D, KMT2E, KMT5A, KMT5B, KMT5C, MBD1, MBD2, MBD3, MBD4, MECOM, MECP2, MGA, MGMT, MORF4L1, NCOA1, NCOA2, NCOA3, NCOA4, NCOA5, NCOA6, NCOA7, NIPBL, NSD1, NSD2, PCNA, PHF2, PHF6, PHF8, POGZ, PPP4R3A, PPP4R3B, PPP4R3C, PRDM1, PRDM10, PRDM11, PRDM12, PRDM13, PRDM14, PRDM15, PRDM16, PRDM2, PRDM4, PRDM5, PRDM6, PRDM7, PRDM8, PRDM9, PRMT1, PRMT2, PRMT3, PRMT5, PRMT6, PRMT7, PRMT8, PRMT9, RAD54L, RAG2, SET, SETBP1, SETD1A, SETD1B, SETD2, SETD3, SETD4, SETD5, SETD6, SETD7, SETD9, SETDB1, SETDB2, SETMAR, SIRT1, SIRT2, SIRT3, SIRT4, SIRT5, SIRT6, SIRT7, SMARCA1, SMARCA4, SMARCA5, SMARCB1, SMC1A, SMCHD1, SMYD1, SMYD2, SMYD3, SMYD4, SMYD5, SRCAP, SUV39H1, SUV39H2, SUZ12, TAF1, TAF3, TDG, TET1, TET2, TET3, TP53BP1, TRRAP, TTF2, UHRF1, UTY, ZBTB33, ZBTB38, ZBTB4, ZMYM1, ZMYM2, ZMYM3, ZMYM4, ZMYM5, ZMYM6, ZMYND8

Column: BLOOD_BLD-2023-023237-mmc4.xlsx-TFs-gene_name
Genes (206): ADNP, AEBP2, AHR, ATF1, ATF2, ATF3, ATF7, BATF, BATF3, BBX, BCL11A, BCLAF1, BMAL2, CBFB, CDC5L, CEBPB, CEBPG, CEBPZ, CIC, CREB1, CREB3, CREB3L2, CREM, CXXC1, DPF2, DR1, E2F1, E2F2, E2F3, E2F4, E2F5, EBF1, EGR1, ELF1, ELF4, ELK1, ELK3, ELK4, ETS1, ETV6, EZH2, FLI1, FOS, FOSB, FOXJ3, FOXK2, FOXN2, FOXN3, FOXO3, FOXP1, FOXP4, GABPB1, GMEB1, HBP1, HSF1, ID2, ID3, IFI16, IKZF1, IKZF3, IRF1, IRF2, IRF4, IRF5, IRF7, IRF8, JUN, JUNB, JUND, KCMF1, KLF10, KLF13, KLF16, KLF2, KLF6, KLF7, MAFG, MAX, MAZ, MEF2A, MGA, MIER1, MLX, MTF1, MYB, MYBL2, MYC, NFATC2, NFATC3, NFE2L1, NFE2L2, NFIC, NFKB1, NFKB2, NFX1, NFYB, NFYC, NKRF, NR1H2, NR3C1, NSD2, PAWR, PAX5, PBX3, PCGF6, PHB2, PHF20, PKNOX1, PLAGL2, POU2F1, POU2F2, PRDM1, PREB, RARA, RBPJ, RCOR3, RELA, RERE, RFX5, RFX7, RFXANK, RUNX2, RUNX3, SKI, SMAD2, SMAD4, SMAD5, SOX4, SP110, SPIB, SREBF1, SREBF2, SRF, STAT1, STAT2, STAT3, STAT5A, STAT5B, STAT6, TCF12, TCF19, TCF4, TFAM, TFAP4, TFCP2, TFDP1, TFDP2, TFE3, TFEB, TOE1, TP53, TSC22D4, UBP1, UBTF, USF2, VDR, XBP1, YY1, ZBED1, ZBED4, ZBTB1, ZBTB11, ZBTB2, ZBTB24, ZBTB32, ZBTB35, ZBTB38, ZBTB44, ZBTB7A, ZEB1, ZEB2, ZFAT, ZFP36L1, ZFP36L2, ZHX1, ZMAT3, ZNF101, ZNF146, ZNF148, ZNF195, ZNF207, ZNF217, ZNF22, ZNF24, ZNF267, ZNF302, ZNF326, ZNF33A, ZNF37A, ZNF384, ZNF395, ZNF43, ZNF430, ZNF451, ZNF480, ZNF511, ZNF592, ZNF593, ZNF622, ZNF639, ZNF644, ZNF652, ZNF75A, ZNF92, ZNF93, ZZZ3

Column: BLOOD_BLD-2023-023237-mmc4.xlsx-EEs-gene_name
Genes (76): ADNP, AICDA, ATRX, ATXN7, BRD4, CARM1, CHD1, CHD2, CHD4, CHD8, CREBBP, DNMT1, EED, EHMT2, EYA3, EZH2, GATAD2A, GATAD2B, HCFC1, HDAC1, HDAC2, HDAC3, HDAC6, HDAC9, HELLS, IDH2, JMJD1C, JMJD6, KAT6A, KAT6B, KAT7, KDM1A, KDM2A, KDM2B, KDM4B, KDM5D, KMT2A, MBD2, MECP2, MGA, MORF4L1, NCOA1, NCOA2, NCOA3, NCOA4, NCOA5, NCOA7, NIPBL, NSD1, NSD2, PCNA, PHF6, PRDM1, PRMT1, PRMT2, PRMT3, PRMT5, PRMT6, RAD54L, SET, SETD2, SETD3, SETD7, SETDB2, SIRT2, SMARCA4, SMARCA5, SMC1A, SUV39H1, TAF3, TDG, TET2, TTF2, UHRF1, ZBTB38, ZMYM2

Column: BLOOD_BLD-2023-023237-mmc4.xlsx-Ligands-gene_name
Genes (115): ADA, ADAM10, ADAM28, AIMP1, APP, ARF4, ARF6, BAG6, BMP8B, BST2, CADM1, CCL17, CCL22, CCL3, CCL5, CD226, CD47, CD48, CD58, CD59, CD70, CD80, CD9, CD99, CKLF, CLEC2B, CXCL10, DNAJB11, EBI3, ENAM, ENTPD1, F11R, FABP5, FAM3C, FARP2, GAS6, GPI, GRN, GZMB, HLA-DMA, HLA-DMB, HLA-DOA, HLA-DOB, HLA-DPA1, HLA-DPB1, HLA-DQA1, HLA-DQA2, HLA-DQB1, HLA-DRA, HLA-DRB1, HLA-DRB5, HLA-F, HRAS, HSPA1A, HSPA4, ICAM1, IGF1, IGFBP4, IL16, IL32, ITGAL, ITGB1, ITGB2, ITGB3BP, LAMC1, LGALS1, LGALS3, LGALS8, LILRB1, LIN7C, LRPAP1, LTA, LTB, MFNG, MICB, MPZL1, MYL9, NAMPT, NUCB2, P4HB, PCNA, PDAP1, PLXNB2, PNOC, PSAP, PSEN1, PTDSS1, PTPN11, PTPN6, PTPRC, QDPR, RTN4, S100A4, SELL, SELPLG, SEMA4A, SEMA7A, SLAMF1, SLAMF6, SLAMF7, SPN, ST6GAL1, TGFB1, TGS1, TIMP1, TIMP2, TLN1, TNF, TNFSF10, TP53, TXLNA, VASP, VEGFA, VEGFB, YBX1

Column: BLOOD_BLD-2023-023237-mmc4.xlsx-Receptors-gene_name
Genes (125): ADIPOR1, ADIPOR2, AMFR, APLP2, APP, C1QBP, CADM1, CANX, CAP1, CCR10, CCR7, CD151, CD180, CD19, CD22, CD226, CD27, CD274, CD320, CD38, CD40, CD44, CD46, CD47, CD48, CD52, CD53, CD63, CD69, CD74, CD80, CD82, CD83, CD86, CD9, CD99, CLEC2B, CLEC2D, CRLF3, CSF2RB, CXCR4, CXCR5, ENO1, EZR, F11R, F2R, FAS, FLOT1, GLG1, HLA-DPA1, HLA-DPB1, HLA-DRB1, HLA-F, HMMR, ICAM1, IDE, IFNAR2, IFNGR1, IL10RB, IL12RB1, IL21R, IL27RA, IL2RA, IL2RB, IL2RG, IL6R, IL6ST, INSR, ITGA4, ITGAL, ITGB1, ITGB2, ITGB7, KCNA3, LAMP1, LAMP2, LDLR, LGALS1, LILRB1, LILRB4, LRP5, LY96, MPZL1, MSN, NCR3, NETO2, NOTCH2, NPTN, NUCLEOLIN, PDCD2, PDGFRA, PGRMC1, PGRMC2, PLGRKT, PLSCR1, PLXNB2, PTPRA, PTPRC, RPSA, S1PR1, SCARB1, SELL, SELPLG, SLAMF1, SLAMF6, SLAMF7, SLC16A1, SLC1A5, SLC7A1, SPN, TFRC, TGFBR2, TMED5, TMEM222, TNFRSF10A, TNFRSF10B, TNFRSF13B, TNFRSF17, TNFRSF1B, TNFRSF8, TNFSF10, TRAF3, TRPV2, TSPAN14, XPR1

Column: BLOOD_BLD-2023-023237-mmc5.xlsx-C1-gene
Genes (657): ABI1, ABRAXAS2, ACAT2, ACTA2, ACTB, ACTG1, ACTR2, ACTR3, ADAM19, ADCY1, ADK, ADO, ADPRH, AEBP2, AGFG1, AHCYL2, AHNAK, AHR, AICDA, AIDA, ALOX5AP, ANXA7, AP1G2, AP1S1, APEX1, APOBEC3C, ARF6, ARHGAP25, ARID4B, ARID5A, ARL2, ARL3, ARL6IP5, ARL8B, ARPC1B, ARPC2, ARPC4, ARPC5, ATP1A1, ATP5F1E, ATP5MK, ATP8B4, B4GALT5, BACH2, BANF1, BANK1, BASP1, BATF, BATF3, BAX, BBC3, BBX, BCAS1, BCAS4, BCAT1, BCL2A1, BHLHE40, BIRC3, BLOC1S2, BMP2K, BRK1, BTF3, BTG1, BZW2, C12orf57, CAB39, CALM2, CAMK2D, CAP1, CAPG, CAPN1, CAPNS1, CAPZA2, CAPZB, CAST, CBX3, CCDC28B, CCDC50, CCDC6, CCDC71L, CCDC90B, CCL17, CCL22, CCL5, CCND3, CCNG1, CCNK, CCR7, CCSER2, CCT5, CD19, CD22, CD226, CD37, CD40, CD52, CD70, CD74, CD80, CD82, CD83, CD86, CD9, CDC42, CDCA7, CDKN1A, CDKN2D, CELF1, CENPK, CEPT1, CERT1, CFAP97, CFL1, CFLAR, CHD1, CHI3L2, CHMP3, CHMP5, CIITA, CKS2, CLIP1, CLNS1A, CMAS, CMTM3, CMTM6, CNN2, COMMD6, COTL1, CPPED1, CSF2RB, CSK, CSNK1G1, CTSZ, CUL4A, CXCL10, CXCR4, CXCR5, CYB5A, CYB5B, CYB5R2, CYB5R3, CYBB, CYLD, CYP1B1, CYRIB, CYSLTR1, CYTH1, DAPP1, DARS1, DBI, DBNL, DCAF7, DCTPP1, DDB2, DDIT4, DDX27, DEK, DENND11, DGKG, DHTKD1, DIAPH1, DLST, DMD, DNAJA1, DNAJB6, DNAJC21, DOCK2, DOK1, DPYSL2, DR1, DSE, DTX3L, DUSP10, DUSP4, DUT, DYNC1I2, DYNLT1, EBF1, EBI3, EEA1, EED, EFHD2, EIF1B, EIF3H, EIF3L, EIF4A2, EIF5A, EML4, ENO2, ENSA, ENY2, EPS15, ERAP2, ESD, ETV6, EXOC5, EZH2, EZR, FABP5, FAIM, FAM111B, FAS, FBRS, FCRLA, FDFT1, FDXR, FERMT3, FIBP, FKBP5, FLNA, FLOT1, FLOT2, FNBP1, FOXP1, FOXP4, FTH1, FURIN, FUT7, G3BP1, GBP1, GBP4, GDI2, GGNBP2, GLDC, GLO1, GLOD4, GLRX3, GLS, GNA12, GNAI2, GNAI3, GNB1, GNG2, GPATCH11, GPN3, GPR157, GPR183, GPSM3, GPX1, GRAMD1B, GRB2, GRHPR, GRINA, GTF2E2, GTPBP4, H3-3B, HCFC1R1, HDAC1, HINT1, HK1, HLA-DMB, HLA-DOA, HLA-DOB, HLA-DPA1, HLA-DPB1, HLA-DQA1, HLA-DQB1, HLA-DRA, HLA-DRB1, HLA-F, HSDL2, HSP90AA1, HSP90AB1, HSPB1, HTT, HUWE1, HVCN1, IAH1, ID2, IDI1, IDS, IER5, IFI16, IFITM2, IFNGR1, IFNGR2, IFT57, IGFBP4, IL2RA, IL2RB, IL2RG, IL32, ILK, IMPDH2, INPP5D, IPO7, IQGAP1, IRF2BP2, IRF5, IRF8, ITGAX, ITGB1BP1, ITSN2, IVNS1ABP, JADE3, JUNB, JUND, KCNAB2, KCNN4, KHDRBS1, KIF1C, KIF2A, KLF6, KLF7, KMT2A, KPNB1, KSR1, KTN1, KYNU, LACTB, LAPTM5, LARP4B, LASP1, LCP1, LGALS1, LGALS3, LILRB1, LIMD2, LIMS1, LMNA, LPXN, LRRFIP1, LSM2, LTA, LTA4H, LTB, LYN, LYPLAL1, LYRM4, LYST, MACF1, MAP3K20, MAP4, MAP4K4, MAPKAP1, MARCHF1, MARCKSL1, MAST4, MAT2B, MBD2, MBNL1, MBP, MCM2, MCM3, MCM4, MCM6, MCOLN2, MCUB, MDFIC, MDH1, MFHAS1, MGST3, MIDEAS, MNDA, MOB1A, MRPL1, MS4A1, MT2A, MTA2, MTCH1, MTHFD1, MTHFD2, MTPN, MYH9, MYL12A, MYL12B, MYL6, MYL9, MYO1C, MYO5A, NAMPT, NAP1L1, NCF2, NCK2, NCOA1, NCOA3, NCOA4, NCOA7, NCR3, NDE1, NDUFA12, NECAP2, NEK6, NFATC2, NFKB1, NFKB2, NFKBIA, NFKBIE, NFKBIZ, NIBAN1, NINJ1, NIT2, NMI, NOC3L, NPEPPS, NPM1, NR3C1, NRAS, NRM, NTPCR, NUB1, OARD1, OFD1, OPTN, OSBPL8, PACS1, PARP14, PARP9, PASK, PAX5, PCBD1, PCBP2, PCM1, PCNA, PCNX1, PDCD10, PDCD4, PDCD6, PEA15, PFDN1, PFKFB3, PFN1, PHF11, PHPT1, PIK3AP1, PIK3CD, PIKFYVE, PIP4K2A, PKIG, PKM, PLAC8, PLEKHA2, PLEKHO1, PLGRKT, PLXNB2, PMAIP1, PNP, PNRC2, POGK, POLR1D, POLR2G, POU2F2, PPA1, PPID, PPIF, PPP1R12A, PPP1R16B, PPP1R18, PPP2R1A, PRDX1, PREX1, PRMT2, PRR13, PSD4, PSIP1, PSMB5, PSMB9, PSMG2, PTBP3, PTGES3, PTMS, PTPN1, PTPN2, PTPN6, PWP1, RAB10, RAB11FIP1, RAB13, RAB29, RAB31, RAB4B, RAB7A, RAB8B, RAC1, RALB, RAN, RASSF2, RASSF3, RB1, RBCK1, RCAN3, RDX, RECQL, RESF1, RFTN1, RFX5, RGS10, RHOA, RHOC, RHOF, RHOG, RHOH, RILPL2, RINL, RMI2, RNF167, RNF19B, ROCK1, RPA1, RPL13A, RPL4, RPL9, RPP30, RPS17, RPS27L, RPS3A, RPS4Y1, RPS6KA1, RPSA, RRAS2, RRM2B, RSU1, RTN4, RUNX3, S100A11, S100A4, S100A6, SAE1, SAMSN1, SAV1, SCCPDH, SCOC, SERBP1, SERPINB1, SERPINB6, SERTAD2, SH3BGRL3, SH3BP5, SH3KBP1, SHOC2, SINHCAF, SKAP2, SLAMF1, SLC25A23, SLC25A24, SLC39A1, SLC41A1, SLC75A1, SMAP2, SMARCA2, SMARCC1, SMC6, SMG1, SMIM14, SMS, SNRPE, SNX1, SNX10, SNX11, SNX2, SNX22, SOD1, SP100, SP110, SP140, SPIB, SPINT2, SRF, SRI, SRP9, SSRP1, ST13, STAG3, STAMBP, STAT1, STAT3, STAT5A, STAT5B, STAT6, STK17A, STK24, STK38L, STMN1, STX12, STX7, SUMO2, SUPT16H, SUPT4H1, SWAP70, SYK, SYNGR2, SYPL1, SYT11, SZRD1, TADA3, TAGLN2, TANK, TAP1, TAX1BP1, TBC1D5, TCF19, TFRC, TLN1, TLR10, TMBIM1, TMEM131, TMEM131L, TMSB4X, TNF, TNFAIP3, TNFAIP8, TNFRSF10B, TNFRSF8, TNFSF10, TNIP1, TNIP2, TPM3, TPM4, TPP1, TPR, TPRG1, TRAF1, TRAF4, TRAF5, TRIAP1, TRIM22, TRIM69, TRIR, TSPAN33, TTC39C, TTN, TUBA1A, TUBB, TYMS, UBAP2L, UBE2E1, UBE2I, UBE2N, UBE2R2, UBE2Z, UBQLN2, UHMK1, UNC119, UNG, USP12, USP15, UVRAG, VAMP8, VASP, VIM, VPS26A, VRK2, WASF2, WDFY4, WDR1, XPO1, XPO6, YWHAB, YWHAH, ZBED2, ZC3H12A, ZC3H12D, ZFP36L1, ZMAT3, ZMIZ2, ZNF267, ZYX

Column: BLOOD_BLD-2023-023237-mmc5.xlsx-C2-gene
Genes (166): ACTB, ACTG1, AK2, ANP32A, ANP32B, ANXA6, ARF1, ASNS, ATF5, ATP2A2, ATP5F1B, BCAT1, C1QBP, CACYBP, CALR, CANX, CCT2, CCT4, CCT5, CCT6A, CD74, CDK2AP2, CDK4, CFL1, CHCHD10, CHCHD2, CKLF, CORO1A, CRELD2, CTH, CYCS, DDIT4, DDX21, DESI1, DKC1, DNAJB11, DNAJC3, DSTN, EBNA1BP2, EEF1A1, EEF2, EIF1AX, EIF2S2, EIF4EBP1, EIF5AL1, ENO1, EPRS1, ETF1, ETS1, FAM107B, FKBP1A, FKBP4, GCSH, GHITM, GLUD1, GOT1, GPT2, GRPEL1, H2AZ1, HAX1, HLA-DPA1, HLA-DRA, HLA-DRB1, HLA-DRB5, HMGA1, HMGCS1, HNRNPC, HSP90AA1, HSP90AB1, HSP90B1, HSPA5, HSPA8, HSPA9, HSPD1, HSPE1, HSPH1, HYOU1, IARS1, IFITM2, IL2RA, ILF2, KPNB1, LYAR, MAGT1, MANF, MAPK6, MT1F, MT1G, MT1X, MTHFD1L, MTHFD2, NAP1L1, NARS1, NFE2L1, NIFK, NME1, NOP56, NPM1, NPM3, NSUN2, NUCLEOLIN, ODC1, PA2G4, PAICS, PCK2, PDIA3, PDIA6, PFN1, PHB1, PHB2, PHGDH, PPIF, PPP1R14B, PRMT1, PSAT1, PSMA3, PSMD13, PSPH, PTMA, RANBP1, RNF187, RPL10A, RPL12, RPL22L1, RPL23, RPL26, RSL1D1, RSL24D1, SDF2L1, SESN2, SET, SHMT2, SLC16A1, SLC1A5, SLC25A5, SLC35B1, SLC38A1, SLC39A14, SLC3A2, SLC43A3, SLC7A1, SLC7A11, SLC7A5, SRM, SSB, SSRP1, STIP1, SURF4, SYNCRIP, TARS1, TCEA1, TCP1, TES, TFAM, TNFRSF1B, TNPO1, TPM4, TXN, UBALD2, UBE2S, UCHL1, USP14, VDAC1, WARS1, XPOT, YARS1

Column: BLOOD_BLD-2023-023237-mmc5.xlsx-C3-gene
Genes (187): ACO2, ADA, AK2, AK4, ALDOA, ALYREF, AQP3, ARHGDIA, ARID3B, ARL6IP5, ARPC4, ATIC, ATP1B3, ATP5F1B, ATP5MC3, ATP5PB, AURKA, BAX, BOLA3, BZW1, C1QBP, CCDC86, CCND2, CCT3, CCT4, CCT6A, CCT7, CD70, CD74, CDK1, CDK6, CDKN1A, CFL1, CKS2, CLPTM1L, COPS9, CTSH, CXCR4, CYCS, DDX21, EBPL, EGR1, EHD3, EIF1AX, EIF3I, EIF4G2, EIF5AL1, ENO1, F2R, FAM107B, FKBP4, FOS, GAPDH, GLO1, GLRX5, GM2A, GNB1, GPATCH4, GPI, GPX1, GRK2, GTF2A2, GTF3A, GTF3C6, GYG1, H2BC11, H2BC12, HLA-DQA2, HLA-DRA, HLA-DRB1, HMGA1, HMGN1, HRAS, HSP90AA1, HSPA8, HSPBP1, HSPD1, IL2RA, IL2RB, IL2RG, IRF4, ISCU, ITGB1BP1, JPT1, JUNB, KARS1, KHDRBS1, KPNB1, LAPTM5, LDHA, MAPRE1, MBD2, MBNL1, MDM2, MRPL20, MRPL37, MRTO4, NAA50, NDUFA6, NDUFAB1, NDUFAF8, NME1, NOP56, NPM1, NUCLEOLIN, NUTF2, ODC1, PA2G4, PAG1, PAICS, PARK7, PDE4D, PDLIM1, PERP, PFKP, PGAM1, PGK1, PHB1, PHB2, PKM, PLK1, POLR2E, POLR2L, POLR3K, PPA1, PPDPF, PPIA, PPP1R14B, PRDM1, PRDX3, PRELID1, PRMT1, PSME3, PTDSS1, PTP4A1, PTPRC, RAB8A, RAD23A, RAN, RANBP1, RAP1A, RNF213, RPF2, RPS2, RPS27L, RPSA, SELENOW, SERBP1, SERPINB9, SET, SFXN1, SLC25A39, SLC25A5, SLC43A3, SNRPC, SOX4, SRM, SSBP1, STIP1, TCP1, TENT4B, TFRC, TMA7, TMEM97, TNFRSF1B, TOMM22, TPI1, TPRG1, TRIAP1, TUBA1B, TUBA1C, TUBB, TUFM, TXN, TXN2, TYMS, UBE2S, USP16, VDAC1, VDAC3, WDR43, XRCC5, XRCC6, YBX1, YWHAE, YWHAZ, ZWINT

Column: BLOOD_BLD-2023-023237-mmc5.xlsx-C4-gene
Genes (99): ADD3, ALDOA, ALYREF, AQP3, ARL4C, ATP5MC1, ATP5MC3, C12orf75, CCL3, CCND2, CCT2, CD48, CHCHD10, CHCHD2, CHORDC1, CLEC2D, CLPTM1L, CYCS, DDX21, DDX39A, EGR1, EIF3K, EIF5AL1, FKBP4, FOS, FTL, GAPDH, GMNN, GPI, GTF3A, GYG1, HK2, HMGA1, HMGCS1, HSPA8, HSPE1, HSPH1, INSIG1, IQGAP2, ITGA4, KLF2, LBR, LDHA, LRRC59, LYAR, MRPL41, MTDH, NDUFA6, NME1, NOP56, NUCLEOLIN, PA2G4, PCLAF, PEX2, PGK1, POLE3, POLR3H, POMP, PTDSS1, RANBP1, RNF213, RPF2, RPL21, RPL22L1, RPL26, RPL35, RPL35A, RPL38, RPL7, RPS12, RPS15, RPS2, RPS24, RPS26, RPS5, SEC13, SELL, SGK1, SLC25A5, SLC7A5, SLIRP, SNRPF, SNRPG, SNX5, SPTY2D1, SRGN, SRM, SSR1, SUB1, TIMM13, TPI1, TRIB1, TUBA1B, TUBA4A, TXN, UCHL1, WDR43, XRCC5, ZFP36

Column: BLOOD_BLD-2023-023237-mmc5.xlsx-C5-gene
Genes (410): AARS1, ABCG1, ABHD3, ACADVL, ADA2, AFF1, AKAP9, AKR1A1, ALG3, ALG5, ANKRD12, ANXA5, APOBEC3B, APOL1, ARF4, ARFGAP3, ARL4C, ARRDC3, ASPM, ATOSA, ATP2A3, ATP5IF1, ATP6V1G1, ATP8B2, B2M, B4GALT3, BHLHE41, BMP8B, BTG2, BTN3A1, BTN3A2, BUB1, CALU, CASP10, CBX4, CCDC14, CCDC69, CCDC88A, CCNC, CCNL1, CD27, CD38, CD44, CD52, CD59, CD63, CD79A, CD99, CDC25B, CDK2AP2, CDK5RAP3, CDKN1B, CDKN2C, CDV3, CEP128, CHPF, CHST12, CHST15, CITED2, CKAP4, CLINT1, CLPTM1L, COPA, COPB2, COPE, COPG1, COX6B1, COX7A2, CPEB4, CPNE5, CREB3, CREB3L2, CRELD2, CRIP1, CSTB, CTSD, CTSS, CUTA, CXXC5, CYBA, DAD1, DDOST, DDX17, DEF8, DENND5B, DERL1, DERL3, DNAJB11, DNAJB9, DNAJC1, DNAJC3, DPAGT1, DUSP22, DUSP5, EAF2, EDEM1, EDEM2, EDEM3, EDF1, EIF2AK3, EIF5, ELL2, ELMOD2, ENTPD1, ERGIC1, ERGIC3, ERLEC1, ERP29, ERP44, EVI2A, EVI2B, FAABTP, FAM117A, FBH1, FBXW7, FCGR2B, FCRL5, FDX1, FKBP11, FKBP2, FNDC3A, FNDC3B, GALNT2, GANAB, GGH, GLCCI1, GLG1, GLIPR1, GMFG, GMPPA, GNAS, GNG7, GOLGA3, GOLGB1, GORASP2, GPAA1, GSTP1, GTF2A1, GUSB, H1-10, H1-2, H3-3A, H4C3, HCST, HDLBP, HERPUD1, HEXB, HIPK2, HLA-C, HM13, HMCES, HP1BP3, HPCAL1, HPGD, HSP90B1, HSPA13, HYOU1, ICAM3, ID3, IDH2, IER3IP1, IFI27L1, IFI6, IFNAR2, IGF1, IL6R, INPP4A, IRF2BP2, IRF7, ISG20, ITGA4, ITGB7, ITM2A, ITM2B, ITM2C, JCHAIN, JUN, KCNA3, KCNN3, KDELR1, KDELR2, KDM5D, KIAA0930, KLF10, KLF13, KLF2, LARP1B, LILRB4, LMAN1, LMAN2, LMO4, LRPAP1, LRRC59, LSP1, MAGED1, MAGED2, MAN1A1, MAN1A2, MAN2A1, MANF, MAPKAPK2, MARCKS, MBNL2, MBTPS1, MCEE, MED13L, MEI1, MESD, MGAT1, MGAT2, MKI67, MLEC, MORF4L2, MSI2, MT-ATP6, MT-ATP8, MT-CO1, MT-CO2, MT-CO3, MT-CYB, MT-ND1, MT-ND2, MT-ND4, MT-ND4L, MT-ND5, MYADM, MYDGF, MZB1, MZT2B, NANS, NDUFA1, NDUFA3, NDUFB11, NHERF1, NPC2, NT5DC2, NUCB1, NUCB2, NUGGC, NXPE3, ORMDL2, OS9, OST4, OSTC, P4HB, PAPSS1, PARM1, PDE4DIP, PDIA3, PDIA4, PDIA5, PDIA6, PDK1, PDXK, PGM3, PIGT, PIM2, PKHD1L1, PLAAT4, PLD3, PLPP5, PNOC, PNPLA2, PNRC1, POU2AF1, PPIB, PPP2R5C, PRDM1, PRDX4, PRDX5, PREB, PRKCSH, PSAP, PTPN18, RAB11B, RABAC1, RALGPS2, RASSF6, RBM47, REEP5, RHOB, RHOQ, RNASE6, ROMO1, RPL36AL, RPN1, RPN2, RRBP1, RTN3, RUSF1, SAMHD1, SAR1A, SAR1B, SARAF, SDF2L1, SDF4, SEC11C, SEC13, SEC14L1, SEC24A, SEC24D, SEC31A, SEC61A1, SEC61B, SEC61G, SEC62, SEC63, SEL1L, SEL1L3, SELENOK, SELENOS, SELPLG, SEMA4A, SERF2, SERP1, SHCBP1, SIL1, SLAMF7, SLC1A4, SLC35B1, SLC38A10, SLC38A2, SLC39A7, SLC44A1, SLC50A1, SMARCB1, SMC4, SND1, SOS1, SPATS2, SPCS1, SPCS2, SPCS3, SRGN, SRP19, SRP54, SRPRA, SRPRB, SRRM2, SSBP3, SSR1, SSR2, SSR3, SSR4, ST6GAL1, ST6GALNAC4, STT3A, STT3B, SUB1, SURF4, SYNE1, SYNE2, SYVN1, TAPBP, TCF25, TECR, TENT5C, TLR7, TM9SF2, TMBIM6, TMED10, TMED2, TMED5, TMED9, TMEM184B, TMEM208, TMEM214, TMEM219, TMEM258, TMEM263, TMEM59, TMT1A, TNFRSF17, TOR3A, TP53INP1, TPD52, TPST2, TPT1, TRAM1, TRAM2, TRIB1, TTC3, TXNDC11, TXNDC12, TXNDC15, TXNIP, UBA5, UBA52, UBE2G1, UBE2H, UBE2J1, UBXN4, UCP2, UFM1, UGGT1, USO1, USP48, VDR, VSIR, WAS, WDR45, WIPI1, XBP1, XRN1, YIF1B, YPEL3, YPEL5, ZBP1, ZBTB38, ZFP36

Column: BLOOD_BLD-2023-023237-mmc7.xlsx-C2vsC1-3-4-gene
Genes (198): AARS1, ADAM19, AHNAK, AHR, APOBEC3C, ARF1, ARF4, ARID5A, ARLN, ARPC2, ASNS, ATF5, ATP2A2, ATP5F1E, BASP1, BAX, BHLHE40, BIRC3, BLOC1S2, BTG2, CALM2, CALR, CALU, CANX, CAPG, CCDC71L, CCL17, CCL22, CCR7, CD44, CD52, CD70, CD82, CDC6, CDK2AP2, CDKN1A, CFLAR, CHCHD10, CKS2, COMMD6, CORO1A, CRELD2, CRIP1, CTH, CTSH, CXXC5, CYCS, CYSLTR1, DDB2, DDX21, DNAJB11, DNAJC10, DNAJC3, DSTN, DUSP4, EBI3, EDEM1, EEF1A1, EIF2S2, EIF4A2, EIF4EBP1, EPRS1, ERP29, ETS1, FAM107B, FDXR, FNBP1, GHITM, GNG5, GOT1, GPT2, HAX1, HERPUD1, HSP90AB1, HSP90B1, HSPA13, HSPA5, HSPA9, HSPD1, HYOU1, ID2, IER5, IFITM2, IRF5, ITGB1, JUN, JUND, KCNN3, LAPTM5, LGALS3, LMAN1, LPXN, LSP1, LTA, MAGT1, MANF, MAP4K4, MBNL1, MDM2, MGST3, MS4A1, MT1F, MT1G, MTDH, MZB1, NARS1, NCOA3, NFKBIA, NT5DC2, NUB1, OSTC, P4HB, PCK2, PDIA3, PDIA4, PDIA6, PFKFB3, PHGDH, PHPT1, PKIG, PLAC8, POU2F2, PPIB, PPP1R16B, PPP2R5C, PSAT1, PSPH, PTPN6, RAB13, RAB29, RDX, RNF187, RPL22L1, RPN1, RPS19, RPS27L, RRM2B, RSL24D1, RTN3, SARAF, SDF2L1, SEC24D, SEC63, SEL1L, SELENOK, SELENOS, SERP1, SESN2, SHMT2, SLC1A5, SLC35B1, SLC39A14, SLC3A2, SLC7A1, SLC7A11, SLC7A5, SMIM14, SP110, SPCS3, SPIB, SRGN, SRM, SSR1, SSR3, STAT3, SURF4, SYK, SYNGR2, TARS1, TCEA1, TES, TFRC, TMBIM6, TMED10, TMED2, TMED5, TMED9, TMEM50B, TNF, TNFAIP3, TNFAIP8, TOP2A, TRAF1, TRAM1, TRIAP1, TRIM22, TSPAN33, TYMS, UBALD2, UBE2S, UCHL1, VIM, WARS1, XPOT, YARS1, ZBTB38, ZFP36L1, ZMAT3

Column: BLOOD_BLD-2023-023237-mmc7.xlsx-C5vsC4-gene
Genes (1108): ABCE1, ABCF1, ABCF2, ABCG1, ABRACL, ACADVL, ACAT1, ACAT2, ACLY, ACOT7, ACP1, ACTB, ACTG1, ACTR2, ACTR3, ADA2, ADH5, ADK, ADSL, AFG3L2, AGPAT5, AHCY, AHSA1, AIMP1, AIMP2, AK2, AK4, AKR1A1, ALDOA, ALYREF, AMD1, ANKRD12, ANP32A, ANP32B, AP2B1, APEX1, API5, APOBEC3B, APRT, AQP3, ARFGAP3, ARHGDIA, ARL6IP5, ARL8B, ARPC1B, ARPC2, ARPC4, ARPP19, ATAD3A, ATIC, ATP1B3, ATP2A2, ATP2A3, ATP5F1B, ATP5F1C, ATP5IF1, ATP5MC1, ATP5MC3, ATP5ME, ATP5MF, ATP5MK, ATP5PB, ATP5PO, ATP6V0E1, AURKA, B2M, B4GALT1, BANF1, BANK1, BATF, BAX, BCCIP, BIRC3, BLMH, BLOC1S2, BNIP3, BOLA3, BRIX1, BTF3, BTG2, BYSL, BZW1, BZW2, C11orf58, C12orf75, C19orf53, C1QBP, C9orf78, CAB39, CACYBP, CALM1, CAND1, CAP1, CAPNS1, CAPRIN1, CAPZB, CASP3, CBX3, CCDC69, CCDC86, CCDC88A, CCL3, CCNA2, CCND2, CCND3, CCNE1, CCT2, CCT3, CCT4, CCT5, CCT6A, CCT7, CCT8, CD27, CD38, CD44, CD47, CD48, CD52, CD53, CD59, CD63, CD74, CD79A, CDC123, CDC25A, CDC42, CDK4, CDKN2C, CEBPZ, CELF2, CENPV, CFL1, CHCHD10, CHCHD2, CHEK1, CHORDC1, CIAO2A, CKAP4, CKLF, CKS2, CLNS1A, CLTA, CMSS1, CMTM3, CNBP, CNN2, CNOT7, CNOT9, COA4, COA6, COPE, COPG1, COPS3, COPS9, CORO1A, COTL1, COX17, COX20, COX5A, COX6A1, COX7A2, COX7A2L, COX7C, COX8A, CPNE5, CRELD2, CS, CSE1L, CSNK2A1, CSNK2B, CTPS1, CXCR4, CYB5B, CYC1, CYCS, CYRIB, DAD1, DARS1, DAZAP1, DBI, DCAF13, DCTPP1, DCUN1D5, DDB1, DDOST, DDX1, DDX18, DDX21, DDX39A, DDX5, DDX52, DEK, DENR, DERL1, DERL3, DESI1, DHCR24, DHFR, DHX15, DHX9, DIAPH1, DIMT1, DKC1, DNAAF5, DNAJA1, DNAJA2, DNAJB11, DNAJB6, DNAJC1, DNAJC15, DNAJC19, DNAJC3, DNAJC9, DNTTIP2, DPM1, DTD1, DTYMK, DUSP2, DUSP4, DUT, E2F4, EBNA1BP2, EBPL, EDEM1, EEF1B2, EEF1E1, EEF2, EFHD2, EFTUD2, EGR1, EIF1AX, EIF2S1, EIF2S3, EIF3B, EIF3D, EIF3E, EIF3I, EIF3M, EIF4A3, EIF4E, EIF4E2, EIF4G2, EIF4H, EIF5A, EIF5AL1, EIF6, ELAC2, ELAVL1, ELOC, ELOF1, ELOVL5, EMG1, ENO1, ERAL1, ERGIC3, ERH, ERLEC1, ERP29, ESD, ESF1, ESYT1, ETF1, EVI2B, EXOSC7, EZH2, FABP5, FAM107B, FAM32A, FARSB, FASN, FASTKD2, FASTKD4, FBL, FCRL5, FDFT1, FERMT3, FKBP11, FKBP1A, FKBP2, FKBP4, FNDC3B, FOS, FTL, FUBP1, FUS, FXN, G3BP1, G3BP2, GALNT1, GANAB, GAPDH, GAR1, GART, GATAD2A, GBP1, GDI2, GGCT, GGH, GINS2, GLCCI1, GLO1, GLRX2, GLRX5, GLS, GMNN, GNAI2, GNAI3, GNAS, GNB1, GNL3, GOLGB1, GOT2, GPATCH4, GPI, GPN1, GPR183, GPX1, GPX4, GRK2, GRPEL1, GSPT1, GSTP1, GTF2A2, GTF2F2, GTF3A, GTF3C6, GTPBP4, GUF1, GUSB, GYG1, H2AZ1, H3-3A, HADHA, HAUS2, HDAC1, HDAC2, HDIP1, HDLBP, HEATR1, HERPUD1, HIGD1A, HINT1, HIPK2, HK1, HK2, HLA-C, HLA-DPA1, HLA-DQA1, HLA-DQA2, HLA-DQB1, HLA-DRA, HLA-DRB1, HLA-DRB5, HM13, HMGA1, HMGCR, HMGCS1, HMGN1, HMGN2, HNRNPA1, HNRNPA2B1, HNRNPAB, HNRNPC, HNRNPDL, HNRNPF, HNRNPK, HNRNPM, HNRNPR, HNRNPU, HPRT1, HRAS, HSD17B10, HSP90AA1, HSP90AB1, HSPA14, HSPA4, HSPA8, HSPA9, HSPBP1, HSPD1, HSPE1, HSPH1, IARS1, IDH2, IDH3A, IDI1, IER2, IFI27L1, IFRD2, IGF1, IL2RA, IL2RB, IL2RG, ILF2, ILF3, IMP3, IMPA1, IMPDH2, INSIG1, IPO5, IPO7, ISG20, ISG20L2, ITGB1BP1, ITM2A, ITM2B, ITM2C, JCHAIN, JPT1, JUNB, KARS1, KCNAB2, KCNN3, KDELR1, KDELR2, KHDRBS1, KHSRP, KIF2A, KLF6, KPNA3, KPNA4, KPNB1, KRR1, LAMTOR5, LAPTM5, LBR, LCP1, LDHA, LDHB, LIMD2, LMAN1, LMAN2, LMNB1, LMO4, LRPPRC, LRRC58, LRRFIP1, LSG1, LSM2, LSM4, LSM5, LSM6, LSP1, LTV1, LYAR, LYN, M6PR, MACROH2A1, MAGOH, MAK16, MAN1A2, MANF, MAP4K4, MAPKAPK2, MAPRE1, MAT2A, MAX, MBD2, MCM2, MCM3, MCM4, MCM5, MCM6, MCM7, MDH1, MDH2, ME2, METAP1, METAP2, MIX23, MKI67, MLX, MOB1A, MORF4L1, MPHOSPH10, MPHOSPH6, MRPL1, MRPL11, MRPL13, MRPL15, MRPL16, MRPL18, MRPL20, MRPL21, MRPL27, MRPL3, MRPL34, MRPL35, MRPL37, MRPL39, MRPL4, MRPL41, MRPL49, MRPL51, MRPL57, MRPL9, MRPS10, MRPS12, MRPS15, MRPS17, MRPS18B, MRPS2, MRPS23, MRPS25, MRPS28, MRPS33, MRPS34, MRPS35, MRPS5, MRPS6, MRPS7, MRRF, MRTO4, MSMO1, MSN, MSRB1, MT-ATP6, MT-CO1, MT-CO2, MT-CO3, MT-CYB, MT-ND4, MT-ND4L, MT-ND5, MT1E, MT1X, MT2A, MTA2, MTAP, MTCH1, MTCH2, MTDH, MTHFD1, MTHFD1L, MTPN, MYDGF, MYL12A, MYL12B, MYL6, MZB1, NAA15, NAA50, NABP2, NACA, NAE1, NAMPT, NAP1L1, NARS1, NASP, NAT10, NCBP2, NDUFA1, NDUFA12, NDUFA6, NDUFA8, NDUFA9, NDUFAB1, NDUFAF2, NDUFAF4, NDUFAF8, NDUFB9, NDUFS5, NHP2, NIFK, NIP7, NIPA2, NME1, NOB1, NOC2L, NOL10, NOL11, NOL7, NOLC1, NOP10, NOP14, NOP16, NOP2, NOP56, NOP58, NPC2, NPM1, NPM3, NRAS, NSA2, NSUN2, NT5DC2, NUCB2, NUCLEOLIN, NUDC, NUDCD1, NUDT21, NUDT5, NUGGC, NUTF2, NXPE3, ODC1, OGDH, OLA1, ORC6, OS9, OST4, OXCT1, P4HB, PA2G4, PABPC1, PAICS, PAK1IP1, PAK2, PARK7, PARP1, PCBP2, PCLAF, PCNA, PCNP, PDAP1, PDCD10, PDCD5, PDCD6, PDCL3, PDHB, PDIA4, PEA15, PEBP1, PEX2, PFDN2, PFKP, PFN1, PGAM1, PGAM5, PGD, PGK1, PHB1, PHB2, PIM2, PINX1, PKM, PLAAT4, PLEKHO1, PLPP5, PMF1, PNN, PNO1, PNOC, PNP, PNPT1, PNRC1, PNRC2, POLD2, POLE3, POLE4, POLR1D, POLR1E, POLR1F, POLR1G, POLR2E, POLR2F, POLR2G, POLR2H, POLR2L, POLR3G, POLR3H, POLR3K, POMP, POP4, POU2AF1, POU2F2, PPA1, PPA2, PPIA, PPIB, PPIF, PPIH, PPIL1, PPM1G, PPP1CC, PPP1R14B, PPP2R5C, PPP4R2, PPTC7, PRDX1, PRDX3, PRDX4, PREB, PRELID1, PRKCB, PRKCSH, PRKDC, PRMT1, PRMT3, PRPF40A, PRPS1, PRR13, PSAP, PSMA1, PSMA2, PSMA3, PSMA4, PSMA7, PSMB1, PSMB2, PSMB4, PSMB5, PSMC1, PSMC2, PSMC4, PSMC5, PSMD1, PSMD11, PSMD12, PSMD13, PSMD2, PSMD3, PSMD4, PSME3, PSMG3, PTBP1, PTDSS1, PTGES3, PTMA, PTPN18, PTPRC, PUF60, PUM3, PUS7, PWP1, RAB7A, RAB8A, RABGGTB, RAC1, RACK1, RAD23A, RAE1, RAN, RANBP1, RAP1A, RARS1, RASSF6, RBM14, RBM18, RBM3, RBM8A, RBMX, RBX1, RCC1, RCC2, RFC3, RFC4, RGS10, RHOA, RHOG, RIOK1, RNPS1, RPA2, RPA3, RPF1, RPF2, RPIA, RPL10A, RPL11, RPL12, RPL13A, RPL14, RPL19, RPL21, RPL22, RPL22L1, RPL23, RPL23A, RPL26, RPL27, RPL27A, RPL29, RPL30, RPL31, RPL32, RPL34, RPL35, RPL35A, RPL36, RPL36AL, RPL37, RPL37A, RPL38, RPL39, RPL4, RPL41, RPL5, RPL6, RPL7, RPL7A, RPL7L1, RPL8, RPL9, RPLP0, RPLP2, RPN1, RPN2, RPS12, RPS13, RPS15, RPS16, RPS17, RPS18, RPS19BP1, RPS2, RPS20, RPS23, RPS24, RPS25, RPS26, RPS27A, RPS29, RPS3, RPS3A, RPS4Y1, RPS5, RPS6, RPS7, RPS8, RPSA, RPSA2, RRBP1, RRM1, RRP15, RRP7A, RRS1, RSL1D1, RSL24D1, RTN3, RTN4, RUNX3, RUVBL1, RUVBL2, RWDD1, RXYLT1, SAE1, SARAF, SCARB1, SCO1, SDAD1, SDF2L1, SDHB, SEC11C, SEC14L1, SEC24D, SEC31A, SEC61B, SEH1L, SEL1L3, SELENOK, SELENOS, SELENOW, SEMA4A, SERBP1, SERF2, SERP1, SERPINB1, SERPINB9, SET, SF1, SF3A3, SF3B3, SF3B4, SFPQ, SFXN1, SGK1, SH3BP5, SINHCAF, SIVA1, SKP1, SLAMF7, SLBP, SLC16A1, SLC20A1, SLC25A3, SLC25A32, SLC25A39, SLC25A5, SLC25A6, SLC29A1, SLC38A1, SLC38A10, SLC38A2, SLC39A1, SLC39A14, SLC43A3, SLC44A1, SLC7A5, SLIRP, SMARCA5, SMIM30, SMS, SNRNP25, SNRPA, SNRPA1, SNRPB, SNRPB2, SNRPC, SNRPD1, SNRPD2, SNRPD3, SNRPE, SNRPF, SNRPG, SNU13, SNX5, SNX6, SOD1, SOX4, SPATS2, SPCS1, SPCS2, SPCS3, SQLE, SRF, SRI, SRM, SRP14, SRP9, SRPK1, SRPRA, SRRM1, SRRT, SRSF1, SRSF10, SRSF2, SRSF3, SRSF7, SS18L2, SSB, SSBP1, SSR2, SSR3, SSR4, SSRP1, SSU72, ST13, ST6GAL1, STIP1, STK26, STMP1, STOML2, STRAP, SUGT1, SUMO2, SUMO3, SUPT16H, SUPT4H1, SWAP70, SYNCRIP, SYNE2, SYVN1, TAF1D, TAF9, TAGLN2, TALDO1, TAP1, TAPBP, TARDBP, TARS1, TBCA, TBCB, TCERG1, TCOF1, TCP1, TDG, TECR, TENT5C, TFAM, TFDP1, TFRC, THOC7, TIMM10, TIMM13, TIMM17A, TIMM50, TIMM8A, TKT, TMA16, TMA7, TMBIM6, TMED10, TMED2, TMED9, TMEM126A, TMEM126B, TMEM14B, TMEM184B, TMEM214, TMEM258, TMEM33, TMEM59, TMEM97, TMSB4X, TMT1A, TNFRSF17, TNFRSF1B, TNPO1, TNPO2, TOMM20, TOMM22, TOMM40, TOMM7, TP53INP1, TPGS2, TPI1, TPM3, TPM4, TPT1, TRA2B, TRAM1, TRAP1, TRAPPC2L, TRAPPC4, TRIAP1, TRIM14, TRIM28, TRMT10C, TRMT112, TRMT6, TRUB2, TSFM, TSR1, TSR2, TTLL12, TUBA1A, TUBA1B, TUBA1C, TUBA4A, TUBB, TUBB4B, TUBB6, TUFM, TXN, TXN2, TXNDC11, TXNDC15, TXNDC17, TXNIP, TXNRD1, TYMS, TYW3, U2AF2, U2SURP, UBA2, UBE2D3, UBE2I, UBE2J1, UBE2L3, UBE2N, UBE2S, UBE2V2, UBXN4, UCHL1, UCK2, UFM1, UMPS, UNG, UQCR10, UQCRC2, UQCRFS1, URM1, USP10, USP14, USP39, UTP11, UTP4, VAPA, VASP, VBP1, VDAC1, VDAC2, VDAC3, VIM, VMP1, VPS35, VSIR, WDR1, WDR12, WDR3, WDR36, WDR43, WDR45, WDR54, XBP1, XPO1, XRCC5, XRCC6, XRN2, YBX1, YBX3, YDJC, YPEL3, YPEL5, YRDC, YWHAB, YWHAE, YWHAG, YWHAH, YWHAQ, YWHAZ, YY1, ZBP1, ZC3H15, ZCCHC10, ZFR, ZWILCH
